Paper: PMC6505629
Source: Rummagene, which extracts columns of genes from supplementary tables. Genes are given as human symbols even where the study used another organism, and not in the table's order.

Column: oncotarget-10-2722-s002.xlsx-Foglio1-Supplementary_Table_1_Identification_of_oncogenes_and_tumor_soppressors_by_applying_the_20_20_rule
Caption: we were able to classify our genes in probable tumor-suppressors or oncogenes (Figure 1D, **Supplementary Table 1**)
Genes (87): YOD1 AGPAT5 H1-10 MOGS CRNKL1 NCOR1 ALG6 SLC44A3 SLC44A2 HK3 RPUSD1 SLC30A1 SLC30A3 SLC35B4 LCLAT1 RIT2 INCENP SH3YL1 SLC30A2 RCOR1 HK2 H1-7 SLC30A10 SLC2A8 HERC5 ZCCHC7 AGPAT4 ENTPD5 TCP11L2 SLC44A1 GALK2 AGPAT3 HTATSF1 ZFYVE28 ZFP36L1 NUP210 HECTD2 ZFYVE21 RCOR3 HERC6 GALK1 RAP2C PSAT1 RIT1 SLC44A5 HKDC1 SART1 RAP1A SLC30A8 SLC44A4 RRN3 AGPS SNRPC RAP1B RAP2A RAP2B PIKFYVE UBE3A HERC3 RCOR2 GCK DPH7 SLC7A4 SLC2A6 ZFP36 WBP11 LDHD SLC7A13 PRMT5 ARGLU1 SLC7A14 TCP11 PAN2 H1-0 H1-6 TALDO1 ZNF207 NADK REXO1 TCP11L1 LENG8 NCOR2 ZFP36L2 ENTPD6 HERC4 HK1 SLC30A4

Column: oncotarget-10-2722.nxml--Gene_Name
Caption: of these genes in neoplastic occurrence, we interrogated the DisGeNET database and we identified 1**2**  List of 12 candidate genes identified though DisGeNet analysisENTPD6H1F0HERC3INCENPNCOR1Bladder NeoplasmCarcinoma, Transitional CellGlioblastomaLiver neoplasmsPSAT1RCOR1REXO1RIT1TALDO1ZFP36ZFP36L2
Genes (12): ENTPD6 ZFP36L2 TALDO1 H1-0 PSAT1 INCENP REXO1 ZFP36 HERC3 RCOR1 RIT1 NCOR1
